Paper: PMC5896562 (part 42 of 67)
Gene lists read by software from the paper's tables and supplementary files (Rummagene). Names were converted to human gene symbols, whatever the organism studied; row order is not kept.

Column: NIHMS882515-supplement-Supp_Table_4.xlsx-GSEA_Genesets_Analyzed-ALDH6A1
Caption: to annotate differentially enriched biological pathways (Fig. 2b, c, Extended Data Fig. 4, and **Supplementary Table 4a–f**)
Genes (751): AAAS, ABCA2, ABCA8, ABL1, ABL2, ABLIM3, ABTB2, ACACA, ACKR3, ACTN1, ADAM17, ADAMTS4, ADAMTS8, ADAMTS9, ADK, ADORA2A, ADRA1A, AHNAK2, AKT2, ALCAM, ALDH3A2, ALDH6A1, ALDOC, AMD1, AMOT, ANAPC5, ANAPC7, ANKFY1, ANKRD10, ANKRD13C, ANKRD17, ANKRD36, AP1B1, AP1S2, APBA1, APBB2, APMAP, APP, APRT, ARHGAP10, ARHGAP20, ARHGEF25, ARHGEF40, ARIH1, ARL4D, ARNT, ARVCF, ASAH1, ASPSCR1, ATG9B, ATP1A1, ATP2B1, ATP6AP2, ATP6V0E1, ATP6V1A, ATP6V1B2, ATP6V1C1, ATRNL1, ATXN7L1, AZIN1, B3GNT5, BAALC, BARD1, BAX, BAZ2B, BBOX1, BCAS2, BCL2, BCL2L11, BCL6, BMPR1B, BOP1, BRMS1, BTG2, BTN3A2, BZW2, C1QTNF1, C1R, C21orf91, C2CD3, CA9, CALM2, CANT1, CAPG, CAPN3, CASD1, CASP7, CBL, CCDC85B, CCNA2, CCNG1, CCSER2, CCT4, CD151, CD302, CD59, CD9, CDC14B, CDC25C, CDC42EP2, CDH11, CDKN2A, CDKN2C, CDON, CEBPB, CENPA, CENPF, CENPM, CENPN, CENPU, CEP170, CERS1, CFAP70, CHAC2, CHMP3, CHN1, CITED2, CKAP5, CLCN3, CLEC16A, CLPX, CLTA, CLTB, CNST, COCH, COL11A1, COPB1, COQ5, COX5A, CPEB4, CPT1B, CREG1, CRYAB, CSGALNACT1, CSGALNACT2, CTAG2, CTCF, CTNNAL1, CTSV, CXCR4, CYB561A3, CYBB, CYP27B1, CYTH1, DAAM1, DBF4, DBI, DCPS, DCUN1D3, DDAH1, DDIT3, DDX18, DDX19A, DDX25, DDX52, DEDD, DENND3, DENND4C, DERL2, DGAT2, DGKA, DGKD, DHFR, DHX40, DMC1, DMXL2, DNAJA2, DNM2, DOK1, DOK4, DOK5, DPF1, DPM3, DPYSL3, DSE, DUSP1, DUSP2, DUSP3, DUSP9, DYNC1LI1, DYNC1LI2, DYRK3, EBP, ECHDC1, ECHS1, EDF1, EFR3A, EIF2AK2, EIF2B3, EIF4A2, EIF4E2, EIF5A, ELAVL4, ELMO1, EML2, EMP1, EMP2, ENO2, ENTPD7, EPB41, EPB41L4B, EPHB2, EPHB3, ERBB2, ERC1, ERCC1, ETFB, ETV4, EXOC8, FAM107B, FBLIM1, FBN1, FBXL2, FEZ1, FGD6, FGFR2, FKBPL, FLNA, FLT3LG, FMR1, FN3K, FNBP1, FNDC3B, FOSB, FOXK2, FOXN3, FOXO1, FOXO4, FSCN1, FXN, FYB1, FZD4, FZD5, FZR1, G2E3, GAL, GAS2L3, GBP2, GCDH, GCLC, GGH, GLA, GLDC, GLRX, GNAQ, GNB1, GOLGA2, GOLGA8A, GOLM1, GOLPH3L, GPD1, GPI, GPLD1, GPS1, GPS2, GRB2, GRID2, GSTA4, GSTM2, H2BC21, HAPLN1, HAPLN3, HAUS5, HAX1, HBEGF, HBQ1, HDAC2, HERC5, HERPUD1, HES1, HEY1, HIF1A, HIP1, HLA-B, HLA-DPA1, HMCN1, HMGCS1, HNRNPA2B1, HOMER3, HOXB13, HPS4, HR, HSP90AA1, HSPA1A, HSPA1B, HSPE1, ICA1, ICMT, IFI35, IFI6, IFIT1, IFIT3, IFITM2, IFNGR1, IGF1R, IGFBP4, IGFBP5, IL12RB2, IL17RB, IL4R, IL7R, ILF2, IMMT, INSR, IPO7, IRS2, ITGA5, ITGA6, ITGB3, ITGB8, ITM2C, ITPRIPL2, ITSN2, JUNB, KATNBL1, KBTBD2, KCNB2, KCNK2, KCNMB4, KCTD10, KEL, KIF11, KIF20A, KIFC1, KLHDC3, KLHL20, KLHL25, KLHL27, KLHL7, KPNA1, KPNB1, LCP1, LEPR, LIFR, LIG1, LIG4, LMAN1, LMO4, LOX, LPAR1, LPCAT1, LPCAT2, LPIN2, LRBA, LST1, MACF1, MAD2L1, MAL, MALT1, MAP3K3, MAP4K1, MAP4K4, MAPK11, MAPK6, MAPK8IP3, MAPKAPK2, MAPKAPK5, MARCKSL1, MAT2B, MATCAP2, MCM7, MCPH1, MDFIC, MDM4, ME2, MEAK7, MECOM, MED11, MEST, METTL26, MFGE8, MFHAS1, MGA, MGAT4A, MIF, MINK1, MLH1, MLLT10, MLLT3, MMADHC, MMD, MMP14, MMP16, MMS19, MNAT1, MOB1A, MORF4L2, MPG, MRE11, MRPL3, MRPL30, MS4A3, MSH6, MSRA, MT1A, MT1F, MTO1, MVB12B, MYB, MYBL2, MYL6, NAA15, NAMPT, NAP1L1, NCAM1, NCOA3, NCOA6, NDRG2, NDUFA2, NDUFA6, NDUFB7, NEDD4L, NFATC1, NFATC2, NFATC2IP, NFATC3, NFKBIZ, NFYA, NIN, NINJ1, NMT1, NOL8, NOP2, NOP56, NPEPPS, NPM1, NPTN, NRARP, NRIP1, NRXN1, NSDHL, NT5C3B, NT5E, NUDT1, NUDT4, NUP210, NUP43, NUSAP1, OPLAH, ORMDL2, OSBP, OSR1, OSR2, OTUB2, PAICS, PAK5, PALLD, PANX2, PAPOLA, PASK, PBX3, PC, PCBP1, PCDHGC4, PCGF5, PDCD10, PDE4C, PDIA4, PDLIM1, PDLIM7, PDS5B, PEX16, PEX19, PGM2L1, PHKA2, PHLDA1, PIAS2, PIK3R1, PIK3R2, PIK3R3, PIN1, PITHD1, PITPNM1, PJA1, PKIA, PKIB, PKM, PKNOX2, PLA2G15, PLA2G6, PLAUR, PLEKHH1, PLIN5, PLPP3, PLRG1, PLS1, PMEPA1, PML, PNPLA3, POLA1, POLD4, POLG, POLR1G, POLR2D, POLR2H, POLR3K, PPARD, PPFIA4, PPIC, PPIG, PPM1K, PPP1CA, PPP1R7, PPP2R5C, PRDX3, PRDX6, PREX1, PRKCZ, PRP4K, PRUNE2, PSMA3, PSMC5, PSMD1, PSMD13, PSMD2, PSMD3, PSMD4, PSME1, PSRC1, PTCH1, PTK2B, PTMA, PTPN3, PTS, PTTG1, PYCR1, QDPR, RAB11FIP4, RAB11FIP5, RAB13, RAB33B, RAB3IP, RAB4B, RAD51AP1, RAF1, RAMP1, RANBP6, RANBP9, RAPGEF6, RARG, RASA1, RBAK, RBBP8, RBCK1, RBFOX2, RBL2, RBM14, RBMS1, RCHY1, RECQL, REPIN1, REV3L, RFC1, RGMA, RHOT1, RIBC1, RIGI, RNASEH2A, RND3, RNF13, RNF185, RNF187, RNF19A, RNF207, RPIA, RPL19, RPL24, RPL26, RPL38, RPL5, RPS25, RPS26, RPS3, RPS6KA3, RPS6KA4, RPUSD1, RRAGB, RRM2, RRP15, RRP7A, S100A1, S100A13, SAMD4A, SAT1, SDC2, SDHB, SEL1L, SEMA3C, SEMA3G, SERBP1, SERGEF, SERPINA5, SERPINB6, SESTD1, SF3A2, SF3B3, SFXN3, SH3BGRL, SHMT1, SHQ1, SIKE1, SIRAL1, SKP1, SLC1A4, SLC24A1, SLC25A24, SLC25A27, SLC25A29, SLC35B1, SLC35G2, SLC37A4, SLC39A14, SLC3A2, SLC43A1, SLC43A3, SLC4A2, SLC6A6, SLC7A11, SMARCA2, SMARCA4, SMARCC1, SMARCD1, SMC6, SMG5, SMIM15, SMPDL3A, SNAP29, SNRPD1, SNX33, SOD1, SON, SOX13, SOX7, SP100, SPAG5, SPTBN2, SRP72, SRPK2, SRSF4, SRXN1, ST6GALNAC3, STIM1, STK17B, STK38, STK40, STX7, SUMF1, SUN2, SUPT3H, SUPT4H1, SYNRG, SYPL1, TACC3, TAF10, TARDBP, TASOR2, TASP1, TAX1BP3, TCEA1, TCF7, TCF7L2, TCTA, THBS1, THOC2, TIPARP, TJP2, TK1, TLE4, TLR6, TM7SF2, TM7SF3, TMED5, TMEM120A, TMEM121, TMEM134, TMEM176B, TMEM41B, TMPO, TNFSF10, TNKS2, TOB2, TOM1L1, TP53INP2, TPK1, TPM3, TRADD, TRAF3IP2, TRAF6, TRAF7, TRAT1, TRIM28, TRIM32, TRPS1, TSC22D4, TSEN2, TSPAN3, TSPAN6, TUBG1, TUSC2, TXN, UBA7, UBE2L3, UBE2Q2, UBE3A, UCHL1, UFL1, UFM1, UHRF1, UIMC1, VAMP3, VAPB, VASH1, VCL, VPS13A, VPS37A, VRK1, WARS2, WASHC5, WBP1, WDR45, WDR77, WFS1, WIPF1, WWC2, WWTR1, XPC, XPO1, XPOT, XRCC2, YWHAH, ZBTB8A, ZFPL1, ZHX2, ZKSCAN8, ZMYND11, ZNF14, ZNF22, ZNF222, ZNF235, ZNF24, ZNF254, ZNF358, ZNF367, ZNF384, ZNF44, ZNF529, ZNF550, ZNF768, ZNF805, ZNF853, ZNHIT3

Column: NIHMS882515-supplement-Supp_Table_4.xlsx-GSEA_Genesets_Analyzed-NDUFA5
Caption: to annotate differentially enriched biological pathways (Fig. 2b, c, Extended Data Fig. 4, and **Supplementary Table 4a–f**)
Genes (739): ABAT, ABCA2, ABHD11, ABTB2, ACACB, ACADM, ACOT8, ACTN1, ACTR3, ADAMTS9, ADIPOR2, AFF4, AKAP7, AKR7A2, ALDH7A1, ALDOA, ALKBH1, ANAPC11, ANGPTL4, ANKRD11, ANKRD27, ANTXR1, APBA1, API5, APOBEC3C, APOOL, APPL2, ARHGDIB, ARHGEF3, ARHGEF40, ARMCX2, ASNS, ATL2, ATP2B4, ATP5F1E, ATP5PO, ATP6AP2, ATP6V0C, ATP6V0E1, ATP8B1, ATXN10, AURKA, AUTS2, AVPI1, B2M, B3GALNT1, B3GAT1, B3GNT2, B3GNT5, BAG2, BAHCC1, BAMBI, BARD1, BAX, BBS7, BCAT2, BCCIP, BCKDHA, BCL10, BCL9, BCLAF1, BEST1, BEX3, BIRC5, BLMH, BRAF, BRCA1, BRCA2, BRIP1, BRSK1, BUB1, BUB3, C11orf71, C5, CA9, CADM4, CALD1, CALU, CAMKK1, CAND2, CAP1, CASK, CASP4, CASP6, CAV2, CBS, CBX1, CCNB1, CCND3, CCNE2, CCNH, CD22, CD36, CD47, CD72, CD82, CDC25A, CDC25C, CDC37, CDC42, CDC6, CDC7, CDCA3, CDH1, CDK1, CDK13, CDK14, CDK17, CDKN1A, CDKN2A, CDKN2AIP, CDKN2D, CDT1, CEBPZ, CENPH, CENPI, CEP20, CEP55, CEP57, CFLAR, CHCHD2, CHD1, CHFR, CIB1, CIRSR, CISH, CITED1, CLMP, CLN8, CLOCK, CNN2, CNN3, CNOT2, CNOT4, CNOT9, COL11A1, COL16A1, COL25A1, COL3A1, COL5A2, COMMD6, COPG2, COX10, COX8A, CPNE1, CRABP1, CREBBP, CRIPT, CSF1, CTBP2, CTDP1, CTH, CTNS, CTSH, CXCR4, CYCS, CYFIP1, CYTH1, DAPK3, DARS1, DBN1, DCX, DDIT3, DENND5A, DEPTOR, DHCR24, DHFR, DHRS2, DIAPH2, DIAPH3, DLGAP5, DNA2, DNAJB5, DNAJC22, DNAJC4, DNAJC7, DNMT3B, DRC8, DSE, DTYMK, DUSP5, DUT, DYRK1B, DYRK2, DYRK3, E2F3, ECE1, ECI2, EFNA3, EFNB3, EGR2, EID1, EIF1AX, EIF2AK2, EIF2B1, EIF2B4, EIF2S2, EIF3B, ELK1, ELOA, EMC9, ENAH, ENC1, ENO2, ENO3, ENPP3, EOLA1, EPB41L2, EPS8, ERAP1, ERBB2, ERP29, ERP44, ETF1, ETV5, EXO1, EXOSC2, EXOSC4, F11R, FABP6, FADS1, FAF1, FAM107B, FAM120A, FAM241B, FANCI, FARP2, FARSA, FBXO34, FBXO8, FERRY3, FES, FGFBP3, FGFR1, FGL2, FHL2, FKBP11, FKBP5, FLII, FOSL2, FOXD3, FOXO1, FRMD4A, FRMD4B, FSTL1, FXR1, FYB1, FZR1, G6PD, GABBR1, GABPB1, GADD45A, GAL, GALK2, GAR1, GAREM2, GBA2, GBP1, GCH1, GCHFR, GID8, GINS1, GJB2, GLIS3, GLRX2, GLUD2, GMCL1, GMNN, GNA13, GRSF1, GSE1, GSN, GSTA4, GSTM4, GTF3A, GTSE1, H1-10, HADH, HCLS1, HDAC10, HDAC2, HDAC9, HDGF, HEY2, HIF1A, HIKESHI, HIP1, HIRIP3, HLA-C, HLA-DMA, HLA-DMB, HLCS, HMG20A, HMGB1, HMOX1, HNRNPA1, HNRNPA2B1, HNRNPU, HOXD13, HSD17B12, HSPA4L, HSPA8, HSPG2, ICAM3, ID4, IDH2, IFI16, IFIT3, IFITM1, IFNAR1, IFT172, IFT20, IFT43, IFT74, IGFBP2, IL6R, ILF3, IMMT, INPP1, IQCK, IRF9, ITGB1, ITPR1, JAG1, JARID2, JMY, KAT6B, KATNBL1, KCNJ8, KCTD15, KDM5A, KEL, KIF22, KIF3B, KIF5B, KIZ, KLC2, KLF5, KLF9, KLHL5, KMT2A, KPNA3, LAMC1, LAMP1, LBH, LHPP, LIMS2, LITAF, LPL, LRCH4, LRP2, LRP5, LRP8, LRRC47, LST1, LTK, LTO1, LYPD1, LYRM1, MACIR, MADD, MAFF, MAGED1, MAL, MAML3, MAP1LC3B, MAP2K3, MAP3K5, MAP4K5, MAPK12, MAPK13, MAPK3, MAPKAPK3, MAX, MAZ, MBP, MBTPS1, MCAM, MCEE, MCM3, MCM7, MCM9, MCOLN3, MCTP1, MDM2, MED12, MELK, MEN1, MEST, MGST1, MIS18BP1, MITF, MLLT1, MMD, MMP17, MNAT1, MOB1A, MOB4, MOV10, MPG, MRPL20, MRPL57, MRPS12, MRPS22, MRPS33, MSH2, MSH3, MSH6, MT1X, MT3, MTHFD1L, N4BP1, NAA25, NALF2, NAMPT, NASP, NCAPD2, NCOA3, NDST1, NDUFAB1, NDUFB4, NDUFV1, NDUFV3, NELFB, NF1, NFATC2IP, NFIA, NFYB, NKTR, NKX6-1, NME3, NME4, NOL3, NOL6, NPM1, NR2F1, NR2F2, NR6A1, NRDE2, NSUN6, NUFIP2, NUP205, NUP37, OCIAD1, OCRL, OGFR, ORAI2, ORC6, ORMDL3, OSBPL10, OTULIN, OTULINL, PA2G4, PABPN1, PAG1, PAIP1, PAK2, PARP14, PAX8, PBX2, PCDH18, PCM1, PCMT1, PDLIM1, PDLIM3, PDLIM4, PDZD11, PES1, PEX13, PEX14, PEX7, PGK1, PHACTR2, PHB1, PHF12, PHF5A, PHLDA2, PIGO, PIGZ, PIK3R3, PLA2G4A, PLAAT3, PLAUR, PLBD1, PLEKHB2, PLK1, PLOD1, PLXNB1, PMAIP1, PNPLA3, POLD2, POLRMT, PPARGC1B, PPAT, PPIL1, PPP1R9B, PPP2R2B, PPP2R2C, PPWD1, PRAME, PRDX2, PREX1, PRIM1, PRKAR2A, PRKD1, PRNP, PRPF31, PRPS1, PRRX1, PSMC6, PSMD2, PSMD3, PSMD5, PSME1, PSME2, PTGDS, PTGES3, PTK2, PTN, PTPN12, PUF60, QKI, QPRT, RAB11FIP2, RAB1B, RAB2A, RAB3D, RAB3GAP1, RAB40C, RAB6B, RABEP2, RABGAP1L, RACGAP1, RAD23A, RAD54L, RAF1, RALGAPA1, RAN, RANBP1, RARRES2, RARS1, RASA3, RASL11B, RBM12, RBM14, RCHY1, REXO1, RFFL, RFX7, RGS12, RHOBTB1, RHOT2, RIPK1, RIPK4, RLF, RNASEH2A, RND1, RNF13, RNF130, RNF25, RNF6, RNF7, RPA2, RPL14, RPL22, RPL24, RPL31, RPL39, RPL6, RPLP0, RPS6KA1, RRAGC, RRAS, RRBP1, RSU1, RTRAF, RUFY2, RUFY3, SAMD4B, SAT1, SCAMP2, SCN4B, SDF2L1, SELENOK, SELENOT, SERPINE2, SERTAD3, SESN1, SET, SGO2, SH3BP2, SH3GL1, SINHCAF, SIVA1, SLC11A2, SLC12A7, SLC25A37, SLC25A4, SLC27A3, SLC2A3, SLC31A1, SLC33A1, SLC35A4, SLC38A3, SLC39A8, SLC4A2, SLC5A6, SLC9A1, SLC9A6, SMAGP, SMARCA5, SMARCE1, SMC4, SMIM11, SMIM14, SMS, SNAP23, SNAP29, SNCAIP, SNRPA1, SNRPD2, SNRPE, SNX12, SOCS5, SOX4, SPARC, SPATA7, SPCS1, SPHK1, SPINT1, SPON1, SPRED2, SPSB2, SRGN, SRPK1, SRPRA, SRSF11, ST8SIA5, STK11, STOM, SZRD1, TAF1, TAF11, TAF5, TALDO1, TANC2, TAOK1, TAP2, TAPBP, TBC1D30, TBCA, TBL1XR1, TCAIM, TCEAL1, TDG, TENT5A, TEX10, TFB2M, TFDP1, TFPI2, TGFBRAP1, THAP11, THBS1, TIAM2, TICRR, TLE1, TM7SF2, TM9SF1, TMCO4, TMED2, TMED4, TMED9, TMEM165, TMEM33, TMEM43, TMEM65, TMEM71, TMEM87A, TMPO, TNFAIP3, TNFRSF12A, TNFRSF19, TNFRSF25, TNFSF13, TNS3, TOMM20, TOP1, TPD52, TRAF5, TRIM14, TRIM27, TRIM32, TRMT61A, TSPAN6, TUBA1C, TUBE1, TUSC2, TUT7, TWF1, UBE2V2, UBTF, UCK2, UGGT1, UPF3A, UQCRB, USF3, USP11, USP36, USP9X, VAMP5, VASP, VDR, VEGFA, VMP1, VPS37B, WDR70, WWTR1, YAF2, YAP1, YES1, YME1L1, YWHAZ, ZBTB4, ZC3H13, ZDHHC17, ZFP36, ZNF157, ZNF16, ZNF165, ZNF317, ZNF398, ZNF438, ZNF454, ZNF571, ZNF577, ZNF587, ZNF765, ZNF773, ZXDC

Column: NIHMS882515-supplement-Supp_Table_4.xlsx-GSEA_Genesets_Analyzed-DUT
Caption: to annotate differentially enriched biological pathways (Fig. 2b, c, Extended Data Fig. 4, and **Supplementary Table 4a–f**)
Genes (742): A2M, AAK1, AASS, ABCA3, ABCA7, ABHD4, ABL1, ACOT13, ACP2, ACSF2, ACSM3, ACTN4, ACVR1B, ADAMTS8, ADCY9, ADGRB2, ADNP2, AGO1, AGO2, AHR, AKIRIN1, AKT3, ALDH2, ALDH5A1, ALDOC, ALG6, ANAPC1, ANK3, ANKH, ANKS1A, ANKS6, ANP32A, ANXA2, APBA1, APBB1, APOD, APOO, ARAP2, ARHGAP26, ARHGAP35, ARHGAP5, ARHGEF2, ARL6IP5, ARMC6, ASPH, ASPRV1, ATF7IP, ATP10D, ATP5F1B, ATP6V0E1, ATP6V1C1, ATP7A, ATRX, ATXN3, AUH, B2M, B3GNT9, BAALC, BAX, BAZ1A, BCAP31, BCKDHA, BCKDHB, BCL7B, BCOR, BHLHE40, BIK, BLTP2, BMPR2, BORA, BPHL, BRCA1, BRD8, BRSK1, BTG2, BTG3, BUD31, C19orf12, C1GALT1C1, C1R, C2orf68, C6orf52, CA12, CACTIN, CALR, CALU, CAP1, CAPN2, CARD8, CARM1, CASP4, CASP6, CASP8AP2, CBLB, CCDC137, CCDC57, CCN2, CCNA2, CCND3, CCNE1, CCP110, CCSER2, CD164, CD63, CD70, CDC14B, CDC20, CDC25C, CDC42, CDC42EP1, CDC42EP3, CDCA7, CDH12, CDH19, CDKL1, CDKN2B, CDON, CDR2, CEMIP2, CENPF, CENPV, CEP162, CEP55, CERS1, CHD1, CHMP1A, CHPT1, CHST15, CHST7, CIP2A, CLASP1, CLIC4, CLIP2, CNKSR3, COPZ2, COQ8A, CPAP, CPNE3, CPS1, CPT1B, CPVL, CRELD1, CRIM1, CRLS1, CSNK2A2, CSRP2, CTHRC1, CTSA, CXCL16, CXXC5, CYB561, CYB5R2, CYFIP2, CYP1B1, CYP2U1, CYTL1, DAG1, DBNDD1, DBNDD2, DCP1B, DDAH1, DDR1, DDX17, DDX21, DDX23, DDX41, DDX51, DEDD, DEPDC1, DERA, DGKA, DGKI, DGKZ, DIPK1A, DIRAS1, DKK3, DNAJA1, DNAJB6, DOK4, DPY19L1, DSCC1, DSG2, DST, DTL, DUSP2, DUSP6, DUSP9, DYNLT3, DYRK3, DYSF, EDEM1, EDEM3, EFEMP2, EFNA1, EHF, EID1, EIF2B1, EIF2B5, EIF4A2, EIF5, ELFN2, ELMO2, ELOC, ELP6, EMD, ENTR1, EPB41L4B, EPHB4, EPRS1, ERCC2, ERP29, ETNK1, ETV4, EXO1, EXOC6B, EXT1, EYA1, FA2H, FAIM2, FAM111A, FAM117A, FAM131B, FANCI, FAP, FAU, FBXO46, FCGR2A, FCSK, FECH, FEN1, FGD4, FGFR3, FHL2, FKBP10, FKBP2, FLNA, FLRT3, FN1, FNTB, FOLH1, FOXK2, FOXO1, FPGS, FRMD5, FSCN1, FXYD3, FYB1, FZD8, G6PC3, GABBR1, GALE, GALK1, GALNT11, GALNT3, GAMT, GAS2L3, GASK1B, GBE1, GCNT2, GDF11, GFPT2, GGNBP2, GINS2, GLIS2, GLO1, GLRX3, GLS, GLUD1, GMNN, GMPR, GNAQ, GNB1, GNL3, GNS, GORASP2, GPAT4, GPM6A, GPM6B, GPR135, GPS2, GPX1, GRK3, H2AZ1, H2BC13, H4C11, HADH, HAPLN1, HDAC5, HDLBP, HERC6, HES1, HIF1A, HLA-E, HNRNPU, HOXD8, HPSE, HRAS, HSD17B1, HSD17B6, HSP90AA1, HTRA1, HYOU1, ICA1, ID1, IDUA, IFI44, IFRD1, IGF1R, IGF2BP3, IL12A, IL4R, ILF3, INF2, INSIG1, INTS12, IRAK1, IREB2, IRF2, JAM3, JMJD1C, JTB, JUN, JUP, KBTBD6, KCNAB2, KIF1A, KIF3C, KIFAP3, KIT, KLC1, KLF6, KLF7, KLHL14, KLHL9, KPNA2, KPNA6, KRAS, LAMA3, LAMP1, LARP4, LDHA, LEPROTL1, LETMD1, LGALS3, LGALSL, LHFPL2, LHPP, LIMCH1, LIMD2, LMO4, LPGAT1, LPIN1, LRP5, LRRC8C, LRRFIP1, LUM, LY6E, LZTS1, MAGOHB, MAN1A2, MAOA, MAP2K1, MAP2K6, MAP3K10, MAP3K13, MAP3K5, MAPK12, MAPKAPK3, MAPKAPK5, MAPRE2, MAST3, MAT2B, MCCC2, MCM2, MDH2, MEAK7, MED13L, MED8, MEIS2, MGP, MICOS13, MLH1, MLH3, MMP2, MPP3, MPPED2, MRPL32, MRPL9, MSH2, MSMO1, MT1M, MT2A, MTURN, MX1, MXI1, MXRA8, MYC, MYO6, NAAA, NADK, NAGLU, NAMPT, NAP1L2, NCAM1, NCBP2, NCSTN, NDC1, NDN, NDST2, NDUFA9, NDUFB2, NDUFB8, NECAB3, NEDD4L, NEDD8, NELL2, NFKBIB, NFYC, NIPAL4, NLK, NME7, NMI, NOCT, NOL3, NOLC1, NOP16, NOTCH4, NPRL3, NQO1, NR4A3, NR5A2, NSDHL, NUDT13, NUDT9, NUMA1, NUP107, NUP205, NUP37, NUP85, NXT1, OBSL1, OCIAD2, ODC1, OGFR, OGT, OSBP, OSBPL1A, OXA1L, PAFAH1B3, PANX1, PARP8, PATJ, PAWR, PAX6, PBX1, PCDH1, PCDH9, PCDHB15, PDHA1, PDIA3, PDLIM4, PDP1, PDSS1, PDXDC1, PDXK, PEX1, PEX13, PFN1, PGAM1, PGM1, PGRMC2, PHB1, PHB2, PHF12, PHF3, PILRB, PITPNM2, PKD2, PLCB3, PLEKHA3, PLK1, PLK4, PLPP3, PMAIP1, PMVK, PNPLA3, POLA1, POLE2, POLM, POLR1F, POLR2J, POLR3G, POR, PPA2, PPAT, PPM1G, PPP1R16A, PPP1R16B, PPT1, PRAG1, PRKACB, PRMT1, PROCR, PRPS2, PSD3, PSEN1, PSMB8, PSMC4, PSMD3, PSMD4, PSMD6, PSME2, PSPH, PTDSS2, PTGES3, PTPN3, PTPRE, PTPRO, PTRH2, PYGB, PYGM, RAB18, RAB3A, RAB5C, RAB6B, RAB7A, RACGAP1, RACK1, RAD21, RAD54L, RAD54L2, RALBP1, RANBP9, RAP1GAP, RBFOX2, RBL1, RBM23, RBM8A, RCOR1, RCOR2, RECK, RELA, REXO1, RFC4, RGL1, RGS2, RHOA, RHOB, RHOBTB2, RHOV, RIMS2, RNF149, RPL26, RPL34, RPL5, RPL7, RPP25, RPS16, RPS6KA5, RTKN, RXRB, S100A10, S1PR5, SAT1, SATB1, SCG5, SCPEP1, SDC1, SDF2L1, SDHC, SEC23A, SELENOP, SEMA4B, SERPINA3, SERPINB8, SERPINF1, SETX, SF3A1, SF3A2, SF3A3, SF3B2, SF3B3, SF3B6, SFRP1, SFXN1, SH2B3, SH3KBP1, SIK3, SIKE1, SKIC3, SLBP, SLC11A2, SLC12A7, SLC12A9, SLC20A2, SLC25A13, SLC2A1, SLC35A5, SLC4A11, SLC4A3, SLC5A3, SLC5A6, SLC75A1, SLC7A1, SLFN12, SLFN13, SLIT1, SLPI, SMAD2, SMAD7, SMAP2, SMARCA1, SMARCA5, SMARCB1, SMARCC2, SMARCD2, SMARCE1, SMC3, SMIM8, SMTN, SMUG1, SMYD2, SNAPC1, SNCAIP, SNRPD3, SNW1, SOCS2, SOD2, SON, SORD, SOX4, SPATA6, SPC25, SQLE, SRD5A1, SREK1, SRGAP1, SRRD, SSBP4, SSR1, ST3GAL1, ST6GAL1, STARD13, SUB1, SUGT1, SUOX, SYVN1, TADA3, TAF12, TBC1D30, TBK1, TBP, TCEA1, TCF7L1, TDRKH, TESK1, TF, TFAP4, TGFBR1, TGFBR2, THEM6, THRAP3, TIMM23, TIMP3, TIPIN, TJP1, TK1, TKTL1, TLE1, TLK1, TMCO1, TMEM144, TMEM170A, TMEM80, TMF1, TMSB10, TNFAIP8, TNFRSF1A, TNFSF10, TNFSF12, TOP1, TOPBP1, TPD52L1, TRAF1, TRIB3, TRIM23, TRIM25, TRIM27, TRIM33, TRIP12, TRIP13, TROAP, TRPM7, TSNAX, TSPAN12, TSPAN31, TSPAN8, TSPYL2, TTC21B, TTK, TUBG1, TUFM, TXN, TXNDC11, TXNRD1, TYMS, UBE2C, UBE2S, UBE2V1, UBQLN4, UBR5, UCHL1, UCK2, UNG, UPK3BL1, UQCR10, USO1, USP46, VGLL3, VMP1, VPS13C, WHR1, WIPI1, WWOX, YPEL1, ZBTB17, ZBTB22, ZCCHC9, ZFP36, ZKSCAN4, ZNF157, ZNF20, ZNF200, ZNF24, ZNF263, ZNF385D, ZNF43, ZNF552, ZNF641, ZNF827, ZPR1, ZSCAN22

Column: NIHMS882515-supplement-Supp_Table_4.xlsx-GSEA_Genesets_Analyzed-ATP8A1
Caption: to annotate differentially enriched biological pathways (Fig. 2b, c, Extended Data Fig. 4, and **Supplementary Table 4a–f**)
Genes (742): ABCB8, ABCB9, ABCC5, ABHD3, ACP1, ACSBG1, ACTL6A, ACVR1, ACVR1B, ADAM19, ADD3, ADPRM, ADRA2B, AFF1, AGO4, AGTPBP1, AIMP2, AK4, AKIRIN2, AKR1A1, AKT1, ALG10, AMACR, AMFR, AMIGO2, AMPD2, ANGPT1, ANKRD36B, ANO8, ANP32A, ANXA5, AP3S1, APBB2, APOBEC3B, APOD, APPBP2, ARAF, ARHGAP45, ARHGDIA, ARID1A, ARL4A, ARPC5L, ARRDC2, ASB1, ASB2, ATG14, ATG9B, ATM, ATP1A1, ATP1B1, ATP1B3, ATP2A2, ATP6V0C, ATP6V1E1, AURKA, B4GALNT4, B4GALT4, B9D1, BARD1, BBOF1, BCKDHB, BCL10, BCOR, BECN1, BHLHE40, BMAL2, BRD2, BRWD1, BTBD1, C1GALT1, C1QTNF6, C1R, C1orf74, CA12, CA2, CAPN2, CASP6, CASP8AP2, CAVIN1, CBL, CBX4, CCDC14, CCDC186, CCDC32, CCN2, CCND3, CCNE1, CCNL1, CD151, CD33, CD47, CD58, CD81, CD9, CDH13, CDK2, CDK6, CDKN1C, CDKN2B, CDYL, CEBPG, CELF2, CFLAR, CHAF1A, CHST12, CHST15, CHST7, CILK1, CIRSR, CKS2, CLASP1, CLASP2, CLDN11, CLMN, CLPP, CLPX, CNP, COG5, COL12A1, COL25A1, COL3A1, COL4A5, COPS6, COTL1, COX5B, COX7B, CPAP, CPEB4, CPS1, CRELD2, CRYAB, CSF1, CSGALNACT2, CSNK1D, CTH, CTSD, CTSL, CUL4A, CUTA, CX3CL1, CXCR4, CYBB, CYLD, CYP27A1, DAB2IP, DAP3, DCAF13, DCAF4, DCTN4, DCTN6, DDR1, DDX20, DDX39A, DDX51, DEDD, DEPTOR, DERL1, DGKE, DHCR24, DIAPH1, DIRAS1, DKC1, DMC1, DNAH9, DNAJC1, DNAJC11, DNAJC2, DOK4, DSC2, DUSP14, DUSP6, DUSP7, DYRK2, E2F1, E2F3, E2F6, EBNA1BP2, ECHS1, EDA2R, EED, EFHC1, EFHD1, EFHD2, EFNB3, EHF, EIF2B2, EIF4A3, ELAVL4, ELL2, ELL3, ELOC, EMG1, ENOX2, EPDR1, EPHB3, ERBB3, ERCC5, ERI1, ERN1, ETFDH, ETS2, EXOSC7, EXOSC8, EXT2, EZR, FADD, FADS1, FADS2, FAF1, FAM89B, FARP2, FBL, FBXL4, FBXO32, FECH, FGF12, FGF13, FICD, FKBP4, FKBP9, FN1, FOXC1, FOXK2, FOXM1, FOXO3, FRMD6, FRS2, FUS, G3BP2, GADD45B, GADD45G, GASK1B, GCC2, GCH1, GCLC, GCN1, GDNF, GFM1, GGNBP2, GGPS1, GIPC1, GJA1, GLA, GLCE, GLI3, GLOD4, GLRX, GMDS, GNA12, GNAI1, GNS, GPC1, GPD1L, GPRASP3, GPSM1, GRB14, GSK3A, GSK3B, GSN, H2AC11, H2BC11, H4C12, H4C3, HADH, HASPIN, HDLBP, HEG1, HEXIM1, HEY1, HIC2, HIF1A, HIPK2, HIVEP3, HK1, HLF, HMG20A, HMGB2, HMMR, HNRNPD, HOXB13, HPS4, HS6ST1, HSD17B10, HSD17B4, HSPA12A, HSPA8, HSPB1, HSPH1, HYI, ICMT, ID2, IFITM2, IFNAR2, IFT27, IGFBP2, IGFBP4, IGFBP7, IGHMBP2, IL11RA, IL13RA1, IL17RB, IL1RAP, IL27RA, ILF3, IMP3, IMPA1, INPP1, INPP4B, INSIG1, INSIG2, INSR, IRX3, ISCU, ITGA4, ITGA6, ITGB1BP2, ITM2B, ITSN2, IWS1, JADE2, JAG1, JAM3, JARID2, JUNB, KALRN, KCNH2, KCNN4, KDM4B, KIF16B, KIF1B, KIF20B, KLF9, KMT2A, KMT5A, KNL1, KPNA1, LDOC1, LIPA, LIPG, LITAF, LPCAT3, LPIN2, LPP, LRP8, LSM2, MACIR, MAD2L1, MAFG, MAGED1, MAGED2, MAK16, MAML2, MAP1LC3A, MAP2K2, MAP2K7, MAP3K12, MAP3K13, MAPKAPK2, MAPRE2, MAPT, MASTL, MAZ, MBOAT1, MBOAT2, MCL1, MCM3, MCM5, MCM7, MCM9, MCTP1, MDFIC, MDK, MED7, MEGF8, METTL13, MGA, MID1, MIGA2, MIS12, MIX23, MLF1, MLX, MMP16, MMP2, MMS19, MNAT1, MND1, MPZL1, MRPL10, MRPL12, MRPL18, MRPL23, MRPS22, MRPS24, MTDH, MTERF3, MTFR2, MTMR9, MTRF1, MX1, MYB, MYC, MYCL, MYO6, NANS, NASP, NAV1, NCAPH, NCBP2, NCOA1, NDFIP1, NDUFA6, NDUFS3, NDUFS6, NEDD4L, NEIL3, NEU3, NF1, NFASC, NFIA, NFIL3, NFIX, NGLY1, NIP7, NME3, NME7, NMT1, NNT, NOC2L, NOG, NPDC1, NPL, NPM3, NPR3, NR3C1, NRARP, NRCAM, NRP1, NT5C, NT5E, NUCKS1, NUCLEOLIN, NUDT14, NUDT21, NUP107, NUP214, NUP42, NUP50, NUP98, NUPR1, NXT1, OGFOD2, OPTN, OTULINL, P2RX4, PACSIN2, PAIP2B, PALLD, PARD3, PARP10, PCNA, PDGFA, PDLIM2, PER2, PGAP6, PGGHG, PGK1, PHACTR3, PHF12, PHF2, PHF5A, PHYH, PIAS1, PICK1, PIM2, PKD1, PKN2, PLAAT3, PLCB4, PLEKHH2, PLIN3, PLK1, PLK3, PLOD2, PML, PNMA1, PNPLA8, POLDIP3, POLR2H, POLR3GL, POMT2, PPFIBP1, PPIC, PPID, PPP1R14C, PRC1, PRKAR2B, PRKD2, PRMT2IP, PRMT9, PROS1, PSMB3, PSMD4, PSMD5, PSMD7, PTCD3, PTPA, PTPRE, PWP2, PXK, PYCR1, PYGL, QKI, RAB4A, RABGAP1, RABGEF1, RABGGTB, RAC1, RAD51B, RAD52, RALGDS, RAPGEF2, RASSF5, RBBP6, RBM15, RBMS1, RBMX, RETREG3, REV3L, RFC3, RFC4, RFC5, RFLNB, RGL1, RHOA, RIPOR2, RITA1, RMND5A, RPA1, RPL17, RPL28, RPL36A, RPL37A, RPL7A, RPS14, RPS19, RPS6KA4, RPS6KC1, RRAGB, RRP9, RUSC1, S100A13, S100PBP, SAP18, SCAF4, SCARB2, SCCPDH, SCG5, SCRIB, SDC4, SDCBP, SEC24B, SECISBP2L, SEH1L, SELENOS, SEMA6A, SEPSECS, SERPINB8, SERPINI1, SERTAD2, SESN1, SET, SETD5, SF3A1, SFPQ, SGCB, SGPL1, SGPP1, SH2D5, SHCBP1, SHMT2, SHQ1, SHROOM2, SINHCAF, SKAP2, SLC11A2, SLC1A4, SLC25A12, SLC25A36, SLC25A4, SLC27A5, SLC29A2, SLC2A3, SLC35G2, SLC38A1, SLC38A5, SLC39A11, SLC60A2, SLC7A5, SLIT2, SLU7, SMAD1, SMAD2, SMAD3, SMAD7, SMARCC2, SMC1A, SMC4, SMCR8, SMG5, SMURF2, SNRNP70, SNRPE, SOAT1, SOD1, SON, SOX4, SOX7, SP110, SPA17, SPAST, SPIRE1, SPOCK1, SQSTM1, SRCAP, SRSF10, SRSF3, SRSF4, SS18L2, SSR2, ST3GAL6, ST6GAL1, STAM, STK10, STK17B, STOX2, STUB1, STX16, STX6, SUCLG1, TADA3, TAF11, TAF13, TAF3, TAF7, TAOK1, TBC1D2, TBP, TCF20, TCP1, TESK2, TFAM, TFCP2L1, TIMELESS, TIMM8B, TIPIN, TM4SF1, TMC6, TMED2, TMEM176B, TNFRSF10B, TNFSF12, TNKS, TNS2, TOMM22, TOPBP1, TOPORS, TPI1, TPM4, TRAF6, TRAPPC4, TRIM22, TRIM25, TRIM27, TRIM28, TRIO, TROAP, TRRAP, TSEN15, TSN, TSPAN6, TSR3, TST, TTC1, TTC13, TUBGCP3, TXNIP, UAP1L1, UBA3, UBA52, UBAC1, UBE2B, UBE2C, UBE2E3, UBE2F, UBE2G1, UBE2Q2, UBE2T, UBE2V2, UBR7, UHRF1, UPF2, UPP1, UTP20, VAMP4, VASH1, VAV2, VEGFA, VPS37C, WARS1, WASL, WIPF1, WTAP, WWC1, XBP1, XPC, YKT6, YPEL5, YTHDC1, ZBED8, ZBTB20, ZC3H3, ZDHHC16, ZDHHC2, ZFAND2A, ZFAND5, ZFC3H1, ZFYVE16, ZMAT3, ZNF133, ZNF155, ZNF175, ZNF195, ZNF197, ZNF24, ZNF395, ZNF518A, ZNF564, ZNF678, ZNF700, ZNF84, ZSCAN31

Column: NIHMS882515-supplement-Supp_Table_4.xlsx-GSEA_Genesets_Analyzed-ATP13A3
Caption: to annotate differentially enriched biological pathways (Fig. 2b, c, Extended Data Fig. 4, and **Supplementary Table 4a–f**)
Genes (729): AAAS, ABCC1, ABHD14A, ABHD2, ACADM, ACBD3, ACLY, ACSL1, ACSL3, ACTN1, ACTR2, ACVR2A, ADCK2, ADGRA3, ADM, ADO, AGPAT3, AKAP1, AKAP12, AKR1B1, AKT2, ALAD, ALDH3B1, ALDOC, ALG1, ALG2, ALG8, ANAPC13, ANAPC2, ANAPC4, ANGPTL4, ANKRD10, ANLN, ANXA4, AP2S1, APBA1, APLP1, APOBEC3B, APRT, ARF4, ARHGDIB, ARID5A, ARRDC4, ASB1, ASB8, ATF6, ATG14, ATG9A, ATP23, ATP5PB, ATP6V0B, ATPAF2, ATXN1, ATXN2L, AURKA, AVPI1, B3GALNT1, B4GALT6, BACE2, BAK1, BATF3, BAZ1A, BBLN, BCKDHB, BCL10, BCL6, BET1, BFSP1, BIN1, BLM, BLTP2, BLVRB, BMF, BPHL, BUB1B, C11orf58, C6orf120, CA5B, CACUL1, CARD8, CASC3, CASK, CASP3, CASP7, CASP9, CCN2, CCNB1, CCNB2, CCNC, CCNH, CCS, CCT3, CD36, CD55, CD72, CD83, CDC16, CDC27, CDC5L, CDH1, CDK5R1, CDK8, CDKN1A, CDKN2A, CDKN2C, CDKN3, CEBPB, CEBPZ, CENPF, CENPV, CERS4, CES2, CHD2, CHD4, CHI3L2, CHST3, CKAP2L, CLDND1, CLINT1, CNOT6L, CNPPD1, COL11A1, COL9A1, COPS8, COQ8A, CPAP, CRADD, CREBZF, CRIP1, CRYAB, CS, CSNK1D, CSNK1E, CTDSPL2, CTSD, CUL4A, CX3CL1, CXXC5, CYP1B1, CYTH3, DAAM1, DAB2, DACH1, DBF4, DCC, DCK, DCLK2, DCTN4, DCTN5, DDRGK1, DDX18, DDX39A, DDX42, DEPDC1, DEPTOR, DERL2, DGAT1, DHCR24, DIAPH2, DIAPH3, DIP2A, DMPK, DNAJA2, DNAJB6, DNAJB9, DNAJC19, DNALI1, DNM2, DNM3, DNMT1, DNTTIP2, DPY19L3, DPYD, DSCAM, DSG2, DTNA, DTYMK, DUSP2, DUSP22, DUSP9, DUT, DYNC2I1, DYNLT3, DYRK2, EBP, ECH1, ECT2, EDF1, EFHD2, EGR2, EIF2B1, EIF2S2, EIF4B, EIF4EBP2, EIF5, ELK3, EMC9, EMP2, ENG, ENOPH1, EPS15, ERCC8, ETF1, EXOSC4, F12, FAAH, FADS2, FAM111B, FAM171A1, FAM174B, FANCA, FBP1, FBXL3, FBXO5, FDFT1, FEZ2, FGF11, FGF13, FGFR2, FGFR3, FHOD3, FIGN, FKBP1A, FNDC3B, FOXC1, FOXD3, FRAT2, FTO, FUCA1, FUT4, FZD1, G6PC3, GABBR1, GADD45G, GALK1, GAMT, GANAB, GAS1, GAS6, GAS7, GATB, GBA2, GCHFR, GCNT2, GDNF, GFOD2, GLA, GLIPR2, GLIS2, GLMN, GLS, GLUD1, GMNN, GNA13, GNAI2, GNB4, GNL1, GNPDA1, GPR19, GPRC5B, GPX4, GRB10, GRHPR, GSK3B, GSN, GTSF1, H2AC16, H3C4, HADHB, HAX1, HBP1, HCFC2, HDAC2, HES6, HIC2, HK2, HLA-DRA, HMGB3, HMGN3, HNRNPK, HOXD1, HOXD4, HS6ST2, HSD17B12, HSP90B1, HSPA8, HSPD1, HSPE1, HSPG2, ICMT, ID2, IFI16, IFITM3, IFNAR2, IFNGR1, IGSF8, IL13RA1, IL4R, IRAK2, IRF4, ISCU, ISL2, ITGB1BP1, IVNS1ABP, JADE2, JAK1, JAK2, KANK2, KCNA2, KCNJ10, KCNK1, KDM5B, KIF1C, KIF3C, KIF4A, KLHL2, KLK6, KMO, KPNA2, KPNA6, LAMTOR5, LAPTM5, LARGE1, LATS1, LGALS8, LIMD2, LIMK1, LMCD1, LMNA, LOX, LPGAT1, LPIN1, LSM4, LUC7L3, LYAR, LYN, LYRM9, MACO1, MAFF, MAGED1, MALT1, MANSC1, MAP1A, MAP2, MAP2K5, MAP3K11, MAP3K12, MAPK13, MARCKS, MARS2, MCCC2, MCM3, MCM4, MDFIC, MDGA2, MELK, MFGE8, MGLL, MGP, MINPP1, MLF2, MLLT3, MMS19, MOK, MON1B, MPI, MRPL12, MRPL13, MRPL57, MRPS15, MT1X, MTCL2, MUTYH, MVB12B, MYADM, MYB, MYH9, MYL6, MYLK, MYO9A, NAA15, NADSYN1, NAV2, NBEAL2, NCAPG2, NCAPH, NCBP1, NDUFA9, NDUFB6, NDUFB9, NEDD4, NEK1, NEK4, NELFA, NFE2L1, NFIL3, NFKB2, NHLRC3, NKAIN1, NKAP, NKX2-2, NLGN1, NOCT, NOTCH4, NPHP3, NR2F2, NR4A2, NR4A3, NRIP1, NRP1, NRTN, NTHL1, NUCB2, NUDT11, NUDT2, NUMA1, NUP107, OGFOD1, OGT, OLIG1, OTUD1, P2RX5, PAIP1, PAK1IP1, PALLD, PAPOLA, PAQR3, PARP9, PCYOX1, PDE8A, PDGFRL, PDIA3, PDPN, PELI2, PEX12, PFDN2, PFKM, PGF, PGRMC1, PHC1, PHF12, PHF5A, PHF7, PHF8, PHKA1, PICK1, PIK3CD, PINK1, PIP4K2B, PKD2, PLA2G12A, PLAC1, PLCE1, PLEC, PLK1, PLLP, PLOD1, PLPP1, PNMA1, PNN, PNP, PNPLA8, POLA1, POLG, POLQ, POLR1H, POLR3C, POLR3E, POSTN, PPIG, PPP1CB, PPP1R12B, PPP1R8, PPP3R1, PRDX2, PRIM2, PRKAR2A, PRNP, PRPF38A, PRPF40A, PRPS1, PRRC2C, PRSS23, PSMD5, PSMD7, PSMD8, PSME1, PSME3, PTCH1, PTN, PTP4A3, PTPN9, PTPRF, PTPRG, PUDP, PURA, PYGO2, QSOX1, RAB3IL1, RAB8B, RAC3, RAD17, RAD21, RALA, RAMP2, RAN, RAP1GAP2, RAPGEF4, RB1, RBBP4, RBBP5, RBCK1, RBM6, RCHY1, RDH14, RFC5, RHOB, RHOBTB1, RHOG, RIOK3, RIOX2, RIPK4, RNASEH2A, RPA2, RPL29, RPL32, RPL39L, RPL8, RPN1, RPS21, RPS3A, RPS6KA4, RPS6KL1, RRAGC, RRM2, RSRC1, RUNX1, RUVBL1, S1PR5, SARS2, SAT1, SCD5, SCN1B, SCN4B, SCUBE1, SDCBP, SDHA, SEC23IP, SEC24D, SEL1L3, SEMA3A, SEMA6A, SERBP1, SERF2, SERPINB6, SERPINH1, SESN1, SESN2, SETD2, SF3A3, SFR1, SFRP1, SGPL1, SGSM2, SH2B1, SH3BP2, SH3GLB1, SH3YL1, SHC4, SHE, SHMT1, SHTN1, SIK1, SIRPA, SKP1, SLC16A14, SLC16A3, SLC19A1, SLC1A1, SLC1A3, SLC1A4, SLC1A5, SLC22A4, SLC25A24, SLC25A38, SLC2A1, SLC31A2, SLC38A10, SLC38A9, SLC39A6, SLC3A2, SLC44A1, SLC45A4, SLC46A1, SLC4A7, SLC66A3, SLC7A5, SLPI, SMAD3, SMAD4, SMARCD1, SMARCD3, SMC1A, SMC2, SMC4, SMC5, SMIM26, SMN1, SNAPC2, SND1, SNRK, SNRPF, SNTB1, SORL1, SOS1, SP2, SP3, SRGAP3, SRGN, SRI, SRSF3, SSH2, SSR3, ST6GAL1, STAT1, STIP1, STK11, STK38L, STOML2, STX10, STX7, STXBP6, SUDS3, SUFU, SUPV3L1, SYDE1, TAF2, TARS2, TAS2R14, TBC1D2, TBCD, TBL1X, TBP, TCEAL1, TCF25, TCF4, TCF7L2, TEAD1, TEP1, TERT, TESK1, TF, TFAP4, TGDS, TGFB2, TGFBR2, THBS1, THBS3, TIPARP, TKT, TLK2, TMEM26, TMEM97, TNFAIP1, TNFAIP8, TNFRSF10B, TNPO2, TNS2, TOB1, TOMM22, TOMM40, TOP2A, TOX, TPM1, TPM2, TPST2, TPX2, TRAF3, TRAK2, TRAM2, TRIB3, TRIM26, TRIM47, TRMU, TRUB1, TSLIG3A, TSPAN13, TSPAN4, TSPAN5, TTC12, TTI2, TUBA4A, UBA7, UBE2C, UBE2F, UBE2J1, UBXN4, UMPS, UPF1, UPP1, UQCRC2, USP1, USP19, VASH1, VPS37C, WDR26, WRAP73, WWTR1, XRN2, XYLT1, XYLT2, YKT6, YPEL1, YTHDC1, ZBED11, ZBTB1, ZCCHC24, ZDHHC23, ZNF177, ZNF24, ZNF329, ZNF354A, ZNF385D, ZNF445, ZNF595, ZNF724, ZNF76, ZXDA, ZYX
